Paper: PMC12089408
Source: Rummagene, which extracts columns of genes from supplementary tables. Genes are given as human symbols even where the study used another organism, and not in the table's order.

Column: 41408_2025_1287_MOESM1_ESM.pdf-1-Unnamed_0
Genes (28): ASXL1, BCOR, ETV6, EZH2, GATA2, IDH1, IDH2, JAK2, KIT, KRAS, NPM1, NRAS, PHF6, PTPN11, RAD21, RUNX1, SETBP1, SF3B1, SMC1A, SMC3, SRSF2, STAG1, STAG2, TET2, TP53, U2AF1, WT1, ZRSR2

Column: 41408_2025_1287_MOESM4_ESM.xlsx-Sheet_1-genes
Genes (1154): ABCA5, ABCB1, ABCC3, ABCC6, ABHD12B, ABI3, ABO, ABR, ABTB3, ACKR1, ACP3, ACSBG1, ACSL1, ACSL6, ACSM3, ACSS2, ADA, ADA2, ADAM8, ADAM9, ADAMTS2, ADAMTS3, ADAMTSL4, ADAP1, ADAP2, ADCY9, ADD2, ADGRA2, ADGRA3, ADGRB1, ADGRE1, ADGRE5, ADGRG1, ADGRG5, ADM, ADM5, ADRA2C, AEBP1, AFF2, AGAP3, AGR2, AGXT, AHNAK, AHR, AHSP, AIF1L, AIFM3, AKR1C3, AKT3, ALAS2, ALDH1A1, ALDH2, ALDH3A2, ALDH5A1, ALDH7A1, ALDOC, ALOX5, ALS2, ALS2CL, ANK1, ANKRD13B, ANKRD27, ANKRD37, ANO8, ANO9, ANXA2, ANXA5, AP1S2, AP5B1, APBA1, APBA2, APOBEC3A, APOC1, APOE, AQP1, AQP9, ARAP3, ARHGAP21, ARHGAP22, ARHGAP23, ARHGAP24, ARHGAP26, ARHGAP32, ARHGEF10L, ARHGEF11, ARHGEF3, ARL5C, ARMH1, ARPP21, ARRDC3, ARSA, ART4, ARTN, ASB9, ASGR1, ASGR2, ATF3, ATN1, ATP2B1, ATXN1, AZU1, B3GALNT1, B3GNT7, B4GALT6, BAALC, BAG3, BAIAP2, BASP1, BBOF1, BCL2A1, BCL2L1, BCL2L11, BCL6, BCL7A, BEND5, BEST1, BEX1, BLTP3B, BLVRA, BMP3, BMX, BPGM, BST1, BTG1, C19orf33, C19orf38, C1QA, C1QB, C1QC, C1QTNF4, C1orf54, C2, C3orf80, C5AR1, C8orf88, C9orf43, C9orf72, CA1, CACNA2D4, CACNB1, CACNB3, CACNG4, CALCRL, CALHM2, CALML4, CAMK1, CAMK2D, CAMP, CAPN14, CAPN2, CARD9, CASP1, CASP3, CASP6, CAST, CAVIN3, CBX2, CCDC136, CCDC149, CCDC170, CCDC74A, CCL3, CCL3L3, CCL4, CCL4L2, CCR1, CCR2, CCR5, CD14, CD163, CD177, CD180, CD1D, CD200, CD244, CD276, CD300C, CD300E, CD300H, CD300LB, CD300LF, CD320, CD34, CD36, CD38, CD4, CD40, CD52, CD68, CD7, CD83, CD86, CD9, CD93, CD96, CDA, CDC42EP1, CDCA7, CDCA7L, CDH23, CDK15, CDK18, CDK6, CDKN1A, CDKN2A, CEBPA, CEBPB, CEBPD, CEL, CENPV, CEP41, CEP85L, CES1, CES4A, CETP, CFB, CFD, CFI, CFP, CHCHD10, CHST12, CHST15, CIBAR1, CIMAP1B, CKAP4, CLDN9, CLEC10A, CLEC14A, CLEC2D, CLEC2L, CLEC4A, CLEC4E, CLEC4G, CLEC7A, CLIP4, CLMN, CLTCL1, CLU, CMPK2, CNIH3, CNKSR3, CNRIP1, COL14A1, COPZ2, COTL1, CPED1, CPM, CPNE3, CPNE8, CPPED1, CPVL, CPXM1, CR1, CRACD, CRACR2B, CREB5, CRIM1, CRIP1, CRIP3, CRISPLD2, CRLF2, CRYBG3, CRYGD, CSF1R, CSF2RA, CSRP1, CSRP2, CST3, CSTA, CSTB, CT45A1, CT45A10, CT45A3, CT45A5, CTDSPL, CTNNA1, CTSB, CTSD, CTSE, CTSG, CTSH, CTSL, CTSS, CTSW, CTSZ, CUEDC1, CX3CR1, CXCL1, CXCL16, CXCL2, CXCL3, CXCL8, CYBB, CYFIP1, CYP1B1, CYP27A1, CYP2E1, CYP4F2, CYRIA, CYSTM1, CYTIP, CYTL1, CYYR1, DACH1, DBNDD2, DDIT4, DDIT4L, DDX60L, DEFA1, DEFA1B, DEFA3, DEFB1, DENND11, DEPTOR, DHRS3, DIPK1B, DLC1, DLG4, DMTN, DMXL2, DNAJC12, DNASE1L2, DOCK1, DOK2, DPYD, DPYSL2, DPYSL3, DRAM1, DSC2, DTX4, DUSP1, DUSP6, DYNAP, DYNLT5, DYRK3, ECHDC2, ECHDC3, ECM1, EGFL8, EGR2, EHD2, EHD3, EHD4, EMID1, EMILIN1, EMILIN2, EPB41L2, EPB41L3, EPB42, EPCIP, EPS8L1, EREG, ERFE, ESAM, ESPNL, EVI2A, EXT1, F13A1, F3, FAM151B, FAM178B, FAM180B, FAM20C, FAM221A, FAR1, FAXDC2, FBP1, FCAR, FCER1G, FCGR2A, FCGR2B, FCGR2C, FCGR3A, FCGRT, FCHSD1, FCN1, FECH, FEZ1, FFAR2, FGD2, FGD4, FGL2, FGR, FHL1, FLVCR2, FN1, FNBP1L, FOS, FOSL2, FPR1, FRMD3, FXYD6, G0S2, GAA, GABBR1, GADD45B, GALNT14, GASK1B, GATA1, GATA2, GBP2, GCH1, GDF11, GDF15, GDPD5, GFI1B, GGT5, GGT7, GHRL, GIMAP4, GIMAP8, GLIPR1, GLIPR2, GMPR, GNA15, GNG7, GNPDA1, GNS, GPA33, GPAT3, GPBAR1, GPC2, GPR162, GPR174, GPR183, GRINA, GRN, GSAP, GSTM2, GYPA, GYPB, GYPC, GYPE, H1-0, H1-4, H2AC18, H2AC25, H2AJ, HBA1, HBA2, HBB, HBD, HBEGF, HBG1, HBG2, HBM, HBQ1, HCAR2, HCAR3, HCK, HDC, HEMGN, HENMT1, HES4, HES6, HEXB, HGF, HHIP, HIP1, HIP1R, HK3, HLX, HMBS, HMOX1, HNMT, HOMER2, HOXA10, HOXA3, HOXA4, HOXA5, HOXA6, HOXA7, HOXA9, HOXB2, HOXB3, HOXB4, HOXB5, HOXB6, HOXB7, HPGDS, HPS4, HPSE, HRH2, HSD3B7, HSPA6, HTR7, HVCN1, IER3, IFI27, IFI27L2, IFI30, IFIT1B, IFITM1, IFITM3, IFNGR1, IFNGR2, IGF2R, IGLL1, IGSF6, IKZF2, IL10RA, IL13RA1, IL18R1, IL1B, IL1RN, IL2RA, IL2RG, IL40, IL4I1, IL4R, IL5RA, IL6ST, IL9R, IQSEC1, IQSEC2, IRF8, IRGM, IRS2, ITGA7, ITGA9, ITGAL, ITGAM, ITGAV, ITGAX, ITGB2, ITGB5, ITM2A, ITM2C, JAG1, JAML, JPH4, JUN, JUNB, JUP, KCNC3, KCNE1, KCNE5, KCNH2, KCNH3, KCNK17, KCNQ1, KCTD12, KCTD17, KEL, KIF16B, KIF17, KIF1C, KIT, KLF1, KLF10, KLF11, KLF2, KLF4, KLF9, KLHDC8B, KLHL13, KLHL17, KLHL33, KLK1, KRT1, KRT18, KRT8, LAMB2, LAMP5, LCN2, LDLR, LDLRAD3, LDLRAD4, LFNG, LGALS2, LGALS3, LGSN, LHFPL2, LILRA1, LILRA2, LILRA5, LILRA6, LILRB1, LILRB2, LILRB3, LILRB4, LIME1, LMNA, LMTK1, LPAR5, LPAR6, LPO, LRG1, LRP1, LRP12, LRRC25, LRRC28, LRRC61, LRRK2, LST1, LTBP4, LTK, LXN, LY9, LY96, LYST, LYZ, MACROH2A2, MAFB, MAN1A1, MANEAL, MAP1LC3A, MAP3K20, MAP3K6, MAPRE3, MARCHF1, MARCHF3, MARCKS, MARCKSL1, MARCO, MARVELD1, MATK, MCL1, MCTP1, MDFI, MDK, MEFV, MEGF9, MEIS1, MEST, METRNL, MEX3B, MFSD2A, MFSD2B, MGAT3, MILR1, MINPP1, MKRN3, MLLT11, MLLT3, MMEL1, MMP14, MMP17, MNDA, MPEG1, MPL, MPO, MPP7, MPZL2, MS4A14, MS4A2, MS4A4A, MS4A6A, MS4A7, MSR1, MSS51, MT1E, MT1F, MT1G, MT1X, MTA3, MTARC1, MTARC2, MTMR11, MTSS1, MTX3, MUC19, MVP, MYC, MYCL, MYCN, MYEF2, MYL4, MYL9, MYO18B, MYO1C, MYO7A, MYO7B, MYOF, NAALADL1, NACC2, NAGA, NAMPT, NANOS3, NCF1, NCF2, NDFIP1, NECTIN1, NEDD9, NEGR1, NEK6, NFAM1, NFE2L3, NFKB2, NFKBIA, NFKBIZ, NHERF2, NHSL2, NID1, NINJ1, NKD2, NKX2-3, NLRC3, NLRP1, NLRP12, NLRP3, NOD2, NOL3, NOXA1, NPDC1, NPL, NPM2, NPR3, NR4A1, NR6A1, NRBP2, NRG4, NRGN, NSMF, NT5M, NTRK1, NUAK2, NUDT14, OAS1, OBSL1, OPLAH, OR6N1, OSBP2, OSCAR, OTUD1, P2RX5, P2RY2, PADI2, PALD1, PALLD, PALM, PALM2AKAP2, PALS2, PAQR9, PBX3, PCBP4, PCCA, PCOLCE2, PDE4A, PDK4, PDLIM2, PDXK, PDXP, PDZD8, PDZK1IP1, PEA15, PECAM1, PELI1, PELI3, PER1, PF4, PFKFB3, PHACTR3, PHETA2, PHGDH, PHLDA1, PHLDA2, PHOSPHO1, PI3, PID1, PILRA, PIP5K1B, PIR, PKIG, PKLR, PKN3, PLA2G7, PLAAT3, PLAUR, PLBD1, PLCB3, PLD1, PLD2, PLD3, PLEC, PLK3, PLPP1, PLPPR2, PLTP, PLXNB1, PM20D2, PNMT, POU2F2, POU4F1, PPA1, PPARG, PPBP, PPDPF, PPFIBP2, PPM1M, PPT2, PRDM16, PRDX2, PREX2, PRF1, PRG2, PRG3, PRICKLE1, PRKAR1B, PRKAR2B, PRKCA, PRKCD, PROM1, PRRT4, PRSS57, PSAP, PSRC1, PSTPIP1, PTAFR, PTGDS, PTGIR, PTGS2, PTH2R, PTK6, PTP4A3, PTPRC, PTPRCAP, PTPRE, PTPRJ, PTPRO, PTX3, PTX4, PYHIN1, RAB11FIP1, RAB11FIP5, RAB13, RAB31, RAB34, RAB7B, RAMP1, RAP1GAP, RARG, RASGEF1B, RASGRP4, RASSF4, RAVER2, RBM47, RECK, RELL2, REXO5, RFESD, RFPL4A, RGS2, RHAG, RHBDF1, RHBDF2, RHCE, RHD, RHEX, RHOB, RHOBTB3, RHOC, RHOH, RHOU, RIN1, RIN2, RIPOR1, RIPOR3, RMDN2, RNASE2, RNASE6, RNF217, ROBO3, RPS6KA2, RRAS, RSAD2, RTKN, RTL8A, RTL8C, RTN2, RUNDC3A, RUSC2, RXRA, S100A10, S100A11, S100A4, S100A6, S100A8, S100A9, S100B, S1PR3, SAGE1, SAMD13, SAMD4A, SAMHD1, SAPCD2, SARM1, SAT1, SCCPDH, SCHIP1, SCIMP, SCMH1, SCO2, SCPEP1, SCRN1, SCUBE1, SDC4, SECTM1, SEL1L3, SELENBP1, SELENOP, SEMA4A, SERINC2, SERPINA1, SERPINB10, SERPINB2, SERPINF1, SERPINI2, SESTD1, SETD7, SFXN3, SGK1, SGMS2, SGSH, SH2B2, SH3BP5, SH3TC1, SHD, SHISA4, SHISAL2A, SHTN1, SIDT1, SIGLEC16, SIGLEC7, SIGLEC8, SIGLEC9, SIRPA, SIRPB1, SIRPD, SLA2, SLC11A1, SLC14A1, SLC15A3, SLC22A15, SLC26A11, SLC26A6, SLC27A2, SLC27A3, SLC2A1, SLC2A3, SLC2A6, SLC2A8, SLC2A9, SLC37A2, SLC38A5, SLC39A3, SLC40A1, SLC43A2, SLC46A2, SLC49A3, SLC4A1, SLC6A8, SLC7A5, SLC7A7, SLC8A1, SLITRK4, SLPI, SMARCD3, SMCO4, SMIM1, SMIM10, SMIM24, SMIM5, SMPDL3A, SNCA, SNRPN, SNURF, SNX10, SNX21, SNX24, SNX33, SOCS3, SORBS3, SORCS1, SORL1, SORT1, SOX12, SOX4, SPACA9, SPATA9, SPATC1L, SPATS2L, SPINK2, SPINK4, SPINT1, SPIRE1, SPP1, SPRY1, SPTA1, SPTB, SPTBN2, SRC, SRGAP2, SRGAP2B, SRGAP3, SRGN, SRSF8, ST14, ST18, ST6GALNAC1, ST8SIA1, ST8SIA6, STAB1, STAM, STAP1, STAP2, STARD4, STARD8, STMN1, STX11, STX2, STYXL2, SUCLG2, SUCNR1, SULF2, SULT1A1, SVOPL, SYCP2L, SYNE3, TAL1, TAMALIN, TBC1D12, TBC1D2, TBC1D8, TBC1D9, TBL1X, TBL1Y, TCF7L2, TCIRG1, TCN2, TENT5C, TESPA1, TFEB, TFF3, TFPI, TFR2, THBS1, THEMIS2, TIE1, TLDC2, TLR2, TLR4, TLR5, TLR6, TLR7, TLR8, TM6SF1, TMCC2, TMEM144, TMEM150B, TMEM170B, TMEM176A, TMEM176B, TMEM273, TMEM65, TMEM91, TMIGD2, TMOD1, TMT1B, TMTC2, TNF, TNFAIP2, TNFRSF1B, TNFSF12, TNFSF13, TNFSF13B, TNFSF8, TNFSF9, TNNI2, TNNI3, TNNT1, TNS3, TOM1L1, TOX, TP53I11, TP53INP1, TP53INP2, TPPP3, TPSAB1, TPSB2, TPSD1, TRAT1, TREM1, TREX1, TRH, TRIB1, TRIB2, TRIB3, TRIM10, TRIM3, TRIM58, TRIM7, TRPM4, TRPS1, TRPV4, TSEN54, TSKS, TSPAN13, TSPAN5, TSPAN7, TSPO, TSPO2, TTC12, TTLL6, TTYH2, TUBA4A, TUBB6, TYMP, UAP1L1, UBE2D1, UBTD1, UBXN11, UGGT2, UGT2B11, UGT2B28, UGT3A2, UMODL1, UNC119, UNC93B1, UPP1, USP44, VAV2, VCAN, VDR, VENTX, VIPR1, VNN1, VNN2, VPREB1, VSIG4, VSIR, WASF1, WDR49, WFDC1, XK, YPEL1, YPEL4, ZBED3, ZBTB16, ZBTB38, ZC3H12A, ZFP36, ZFPM1, ZNF385A, ZNF385C, ZNF385D, ZNF467, ZNF503, ZNF532, ZNF608, ZNF667, ZNF721, ZNRF1, ZSCAN18
